Gene lists read by software from the paper's tables and supplementary files (Rummagene). Names were converted to human gene symbols, whatever the organism studied; row order is not kept.

Genes (31): ACSL4 ACTG1 ACTN4 CCL2 CLDN1 COL17A1 COL1A1 COL1A2 COL3A1 DCT F2RL1 FOS FTH1 FTL GAPDH GPX4 IL6 JUN KRT15 MITF MLANA NFKBIA PMEL S100A8 S100A9 SLC3A2 SLC40A1 SLC7A11 TFRC TNFSF10 TYRP1
Column: 12964_2025_2116_MOESM2_ESM.docx-1-qRT-PCR_Primers

Paper: PMC11917160
